Paper: PMC7171760
Source: Rummagene, which extracts columns of genes from supplementary tables. Genes are given as human symbols even where the study used another organism, and not in the table's order.

Column: 13048_2020_645_MOESM4_ESM.xlsx-Supp_Table_1-Unnamed_10
Caption: (with POI). Pedigree analysis suggested a dominant mode of inheritance associated with POI (Fig. **1**)  Additional file 4 Table S1. Heterozygous sequence variants found in the two patients
Genes (83): ZFYVE19, MAP3K20, MS4A4A, TENM4, DNAH7, KRTAP13-4, PRICKLE3, RABL6, PORCN, EDNRB, SLITRK2, BRD8, UNC45A, SENP2, HDHD3, GALNTL5, MTBP, LRP2, SDK1, BLNK, PTPN4, ACOT12, RAI2, LSP1, MUC20, NSD1, MCTP2, CXCR3, ELOVL2, ALMS1, CUL7, EPHA6, MUSK, SLC27A1, SVIL, CNTNAP4, CNKSR1, OSCP1, ERBB3, RAB33A, ZC2HC1C, G6PC2, CAST, LURAP1L, AASDH, NR6A1, WDR64, TRIM63, ICE1, NOTCH1, FDXR, PREX1, PTGIS, PGPEP1L, HCAR2, FBH1, PCDHGB2, ZNF790, SEMA3D, HPS1, CCDC80, WWP2, GDPD2, ZBP1, ARHGAP39, ADCY2, ARID3A, POLR3A, NOTCH2, TM6SF2, RET, RND2, BRD1, FKBP15, IQGAP3, PRNP, OR8I2, MINK1, DYNC2I1, TAS1R1, PRUNE1, AUTS2, NEBL
